Paper: PMC7268362 (part 1 of 2)
Gene lists read by software from the paper's tables and supplementary files (Rummagene). Names were converted to human gene symbols, whatever the organism studied; row order is not kept.

Column: 40478_2020_Article_950.nxml--Group
Caption: Details for the complete list of genes are reported in Table S15. The top **4**  Top genes differentially expressed in oligodendrocytes in MSA vs HCENSG00000115486ENSG00000124615ENSG00000196712ENSG00000261008ENSG00000130032ENSG00000147421ENSG00000123560ENSG00000249906ENSG00000172531ENSG00000253250
Genes (19): ACTN1 AEBP1 COL4A1 DENND2B EMP1 FAM107A ITGB4 MAPK4 MAT2A MMP14 NFIL3 NFKBIA OMG PI15 RFTN1 STON1 TPO TUBB6 VIM

Column: 40478_2020_Article_950.nxml--Genes_Info
Genes (20): ACTN1 AEBP1 COL4A1 DENND2B EMP1 FAM107A GPNMB ITGB4 MAPK4 MAT2A MMP14 NFIL3 NFKBIA OMG PGAM2 PI15 RFTN1 STON1 TUBB6 VIM

Column: 40478_2020_Article_950.nxml--Genes; 40478_2020_Article_950.nxml--Ensembl_Gene_ID
Genes (8): C8orf88 GGCX HMBOX1 MOCS1 NF1 PLP1 PPP1CA PRRG3

Column: 40478_2020_950_MOESM2_ESM.xlsx-Table_S1-Unnamed_2
Caption: meta-analysis approach. Details about the specific results for each cohort are reported in Tables S**1**  Additional file 2 Table S1. Differentially expressed genes detected in the cohort 1 and cothort 2 in MSA. Table S2. Differentially expressed genes detected in the cohort 1 and cothort 2 in MSA-P. Table S3. Differentially expressed genes detected in the MSA-C in cohort 1 and 2 ranked by p-value. Table S4: Complete significant Results of the p-value combination for MSA (MSA-P + MSA-C). Table S5: Complete significant results of the p-value combination for MSA-P. Table S6: Complete significant results after p-value combination of the differential expression results from the two MSA-C cohorts. Table S7. Differentially expressed genes in SND (A) and OPCA (B) MSA patients from cohort 2. Genes significant also stratifying by the corresponding clinical subtype are reported in grey (MSA-P/SND or MSA-C/OPCA). Table S8. Complete results of the functional network enrichment analysis for the DEGs detected in MSA-C. Table S9. Differentially expressed genes detected in the comparison MSA-C vs MSA-P in cohort 1. No differentially expressed genes were detected in cohort 2. Table S10: Top 10 results after p-value combination of the differential expression results (MSA-C vs MSA-P) from the two MSA-C cohorts. No genes showed significance after multiple test correction. Table S11. Differentially expressed genes from the comparison OPCA vs SND patients from cohort 2. Table S12. Results of the GO analysis from the 156 DEGs obtained in the comparison OPCA vs SND. Table S13. Enrichment of AD genes (AMP-AD datasets) among MSA-C Differentially expressed genes. (A) Enrichment analysis run using different DEGs cutoff to select AD genes. (B) Enrichment analysis run using non-DEGs (adj p ≥ 0.950). Table S14. Overlap between MSA-C DEGs, AD temporal cortex and AD parahippocampal gyrus (data from AMP-AD). Genes are ranked by adj p in MSA-C. Table S15. Differentially expressed genes detected in oligodendrocytes (adj p < 0.05). Table S16. Results of the Cell Specific GO analysis. Table S17. Details of the genes included in the color-coded modules significantly associated with MSA-C. The genes are ranked for Module Membership p-value. Hub genes for each module are indicated in bold. Table S18. Complete results of the enrichment analysis conducted on the 4 co-expression modules associated with MSA-C. The GO categories are ranked by p-value. Table S19: Comparison between the differentially expressed genes obtained in the study from Darbelli et al. (2017) involving mice with excised QKI-exon 2 (QKI deficient) versus QKI-proficient
Genes (36): ACTN1 AEBP1 APOL4 ATP2B4 BAG3 BCL6 CD163 COL4A2 DAO DENND2B EMP1 FOSL2 IGFBP4 IRF2BPL KIF5C MAFB MAP3K14 MFHAS1 MLPH NFIL3 NFKBIA NOTCH2 PCDHGA5 PLEKHH3 SEPTIN9 SERPINA5 SERPINH1 SHC1 SNCG SNED1 SPRED3 SSH1 THBD TLE3 TUBB6 ZYX

Column: 40478_2020_950_MOESM2_ESM.xlsx-Table_S1-Unnamed_3
Genes (34): ACTN1 AEBP1 APOL4 ATP2B4 BAG3 BCL6 CD163 COL4A2 DAO DENND2B EMP1 FOSL2 IGFBP4 IRF2BPL MAFB MAP3K14 MFHAS1 MLPH NFIL3 NFKBIA NOTCH2 PCDHGA5 PLEKHH3 SEPTIN9 SERPINA5 SERPINH1 SHC1 SNCG SNED1 SPRED3 SSH1 THBD TLE3 TUBB6

Column: 40478_2020_950_MOESM2_ESM.xlsx-Table_S2-Unnamed_4; 40478_2020_950_MOESM2_ESM.xlsx-Table_S2-Unnamed_5
Genes (6): AEBP1 DAO MLPH SEPTIN9 TGFB2 TTR

Column: 40478_2020_950_MOESM2_ESM.xlsx-Table_S3-Unnamed_1
Genes (250): ABCA1 ABCG2 ACKR2 ACTN1 ADCY2 AEBP1 AGPS AGTPBP1 AHDC1 AJM1 ANGPTL6 ANO4 ANP32A APOL2 APOL4 ARHGEF11 ATP1B2 AZIN2 B3GALT2 BAG3 BCL6 BMAL1 BMPR1B BOC C11orf96 C1S C9orf85 CAPN1 CCL2 CD163 CD44 CDC42EP4 CDK19 CDKN1A CEBPD CELF2 CEP170 CEP57L1 CHI3L1 CHMP1B CHMP4C CLU CMTR2 COL9A1 COPS6 CYTL1 DAAM1 DAPK1 DCC DDI2 DENND2B DEPDC7 DEPP1 DKK3 DLG1 DLG2 DLGAP4 DPH5 DTX4 EEF1B2 EIF4EBP2 ELAPOR2 EMP1 ENKD1 ENTREP1 F3 FAM117A FAM167A FAM20C FARP1 FBXL4 FECH FGF2 FGFRL1 FMN2 FOSL2 FRMPD3 FRS2 FTO GADD45A GADD45B GALK2 GALNT1 GALNT16 GALNT2 GAS2 GBP5 GLA GLIS3 GPR17 GPSM2 GRIK5 GRM3 GRM8 H2AC17 HILPDA HIPK1 HMGA1 HRH1 HSD17B4 HSPB1 IER5L IFIH1 IFT80 IGDCC4 IL18 INTS13 IRAG1 IRF2BPL IRS2 ITGA7 ITGB4 ITPKC KCND1 KIF5C KLHL5 KLRC4 LASP1NB LOC728392 LPAR2 LPGAT1 LRIG1 LRRC8A LSM2 MAP3K14 MAP3K5 MAPK4 MAPRE3 MC1R MCMDC2 MFHAS1 MIDN MITF MLC1 MMP14 MTR MXD4 MYLIP MYSM1 NAPEPLD NFIL3 NFYB NME4 NOTCH2 NR2F1 NT5DC1 NUMBL NUTM2D PAIP2B PAK3 PCDHB11 PCDHGA11 PCDHGA3 PCDHGA8 PCDHGA9 PDLIM4 PEX39 PFKP PGAM2 PIM1 PIRT PITPNC1 PITPNM2 PLAAT1 PLCD1 PLCD3 PLEKHA1 PLXNB2 PLXNC1 PODNL1 POLD1 PPP1R16B PRMT2IP PRMT6 PRRC2B PSEN1 PSME3IP1 QTMAN RABEP1 RAI2 RAP1GDS1 RASD1 RCN1 RDH10 REPS2 RFTN1 RFX4 RYR3 S100A6 SEMA6B SERHL2 SERPINA3 SFTPC SH3D19 SLC12A8 SLC24A2 SLC25A13 SLC39A14 SLC43A2 SLITRK5 SNED1 SNX6 SOCS3 SOD2 SORBS1 SOX9 SPEG SPRED3 SSH1 ST18 ST6GALNAC4 STEAP3 TAP1 TBC1D1 TCEAL4 TGFB2 TMEFF1 TMEFF2 TMEM132A TMEM151B TMEM164 TMEM87A TNFRSF12A TNFSF10 TOMM40 TP53TG5 TRAF4 TRAF7 TRIM2 TTLL7 TULP4 UBA3 UNC5C URI1 UST WFS1 WNK2 YTHDF1 ZCRB1 ZFHX4 ZFTA ZFYVE16 ZFYVE28 ZNF277 ZNF3 ZNF326 ZNF423 ZNF436 ZNF536 ZYX

Column: 40478_2020_950_MOESM2_ESM.xlsx-Table_S3-Unnamed_2
Genes (241): ABCA1 ABCG2 ACKR2 ACTN1 ADCY2 AEBP1 AGPS AGTPBP1 AHDC1 ANGPTL6 ANO4 ANP32A APOL2 APOL4 ARHGEF11 ATP1B2 AZIN2 B3GALT2 BAG3 BCL6 BMAL1 BMPR1B BOC C11orf96 C1S C9orf85 CAPN1 CCL2 CD163 CD44 CDC42EP4 CDK19 CDKN1A CEBPD CELF2 CEP170 CEP57L1 CHI3L1 CHMP1B CHMP4C CLU COL9A1 COPS6 CYTL1 DAAM1 DAPK1 DCC DDI2 DENND2B DEPDC7 DKK3 DLG1 DLG2 DLGAP4 DPH5 DTX4 EEF1B2 EIF4EBP2 ELAPOR2 EMP1 ENKD1 ENTREP1 F3 FAM117A FAM167A FARP1 FBXL4 FECH FGF2 FGFRL1 FMN2 FOSL2 FRMPD3 FRS2 FTO GADD45A GADD45B GALK2 GALNT1 GALNT16 GALNT2 GAS2 GBP5 GLA GLIS3 GPR17 GPSM2 GRIK5 GRM3 GRM8 H2AC17 HILPDA HIPK1 HMGA1 HRH1 HSD17B4 HSPB1 IER5L IFIH1 IFT80 IGDCC4 IL18 IRAG1 IRF2BPL IRS2 ITGA7 ITGB4 ITPKC KCND1 KIF5C KLHL5 KLRC4 LASP1NB LPAR2 LPGAT1 LRIG1 LRRC8A MAP3K14 MAP3K5 MAPK4 MAPRE3 MC1R MCMDC2 MFHAS1 MIDN MITF MLC1 MMP14 MTR MXD4 MYLIP MYSM1 NAPEPLD NFIL3 NFYB NME4 NOTCH2 NR2F1 NT5DC1 NUMBL NUTM2D PAIP2B PAK3 PCDHB11 PCDHGA11 PCDHGA3 PCDHGA8 PCDHGA9 PDLIM4 PEX39 PFKP PGAM2 PIM1 PIRT PITPNC1 PITPNM2 PLAAT1 PLCD1 PLCD3 PLEKHA1 PLXNB2 PLXNC1 PODNL1 POLD1 PPP1R16B PRMT2IP PRMT6 PSEN1 PSME3IP1 QTMAN RABEP1 RAI2 RAP1GDS1 RASD1 RCN1 RDH10 REPS2 RFTN1 RFX4 RYR3 S100A6 SEMA6B SEPTIN4 SEPTIN7 SEPTIN9 SERHL2 SERPINA3 SFTPC SH3D19 SLC12A8 SLC24A2 SLC25A13 SLC39A14 SLC43A2 SLITRK5 SNED1 SNX6 SOCS3 SORBS1 SOX9 SPEG SPRED3 SSH1 ST18 ST6GALNAC4 STEAP3 TBC1D1 TCEAL4 TGFB2 TMEFF1 TMEFF2 TMEM132A TMEM151B TMEM164 TMEM87A TNFRSF12A TNFSF10 TOMM40 TP53TG5 TRAF4 TRAF7 TRIM2 TTLL7 TULP4 UBA3 UNC5C URI1 UST WFS1 WNK2 YTHDF1 ZCRB1 ZFHX4 ZFTA ZFYVE16 ZFYVE28 ZNF277 ZNF3 ZNF326 ZNF423 ZNF536

Column: 40478_2020_950_MOESM2_ESM.xlsx-Table_S3-Unnamed_11
Genes (302): ABCA2 ACOT13 ACSBG1 ACTN1 ACYP2 ADAMTS9 ADCK2 ADRA1A AGGF1 AGPAT5 AIF1L AKAP8 AKR7A2 AKTIP ALDH1L2 ALDOC ANKMY2 ANOS1 ANP32E ANXA1 AP1AR AP3S2 APBB2 APPL2 ARHGAP6 ARHGEF12 ARHGEF2 ARLN ARRDC4 ASPA ATG4C ATPAF1 AZIN2 B4GALT7 BAMBI BBIP1 BCL7B BDP1 BNIP3L BTN3A1 CALM2 CAPRIN1 CAPS CARM1 CARNS1 CCNI CCNT1 CDH23 CDK4 CEP97 CETN2 CFAP68 CHMP2A CHMP4A CHMP5 CHMP7 CIAO1 CLDN11 CLIP1 CLN8 CMTM5 CNDP1 CNOT3 COA7 COL4A1 COL9A2 CRISPLD2 CRY2 CSDE1 CSPG5 CST3 CTTNBP2 CUTA DAAM1 DAP3 DCP2 DDAH2 DDX1 DDX49 DEF8 DENND2A DENND2B DNAH17 DNAJB4 DNALI1 DRC1 DRC9 DYNC1LI2 DYRK1A EDIL3 EFNA1 EIF3K ELK3 EMP1 EMP3 EMX2 ENPP2 EPB41 EPHB6 EPS15 EXOSC2 EZH1 EZR FAM107A FAM131B FAT2 FLNB FSCN1 GADD45B GAS2 GDF11 GGA1 GNG7 GPR37 GRM3 GSE1 GSPT1 H1-4 HIGD1A IDH3G IER2 IL33R IRX2 ITGB4 KANK2 KATNAL1 KCNJ10 KIF13A KLF2 KLHL4 LARP4 LARP6 LARS1 LDLRAD4 LETMD1 LRP1 LRP2 LRRC23 LSM11 LTAP1 MACIR MAG MAL MAN1C1 MAOB MAP3K8 MAPK11 MBP MDFIC MDGA1 MED6 MFAP4 MGAT5 MMP14 MOB1B MOBP MRFAP1 MRRF MT3 MTURN MYH14 NACAD NCOA4 NDE1 NDUFA1 NDUFA6 NDUFB3 NDUFB5 NDUFV3 NFE2L1 NFXL1 NINJ2 NKIRAS1 NLGN3 NOL10 NPAS2 NPIPA2 NR2F2 NSRP1 NUDCD2 OCRL OMG OPALIN OSBPL1A PADI2 PAFAH1B3 PAIP2B PALM3 PAPSS1 PCYT1B PDCL3 PELI1 PER3 PEX26 PFDN2 PGAM2 PHC3 PHF21A PHOSPHO2 PIEZO2 PLD1 PLEKHG5 PLEKHH1 PLLP PLP1 PLPPR1 POU6F1 PPP1R15A PRDX1 PRDX2 PRKAR1A PRKG1 PSD4 PSMD10 PTCD3 PXK QDPR RAB11FIP4 RAB18 RASSF2 RBM39 RBP7 RCN1 RFTN1 RFX4 RHOG RNF152 ROCK2 RPF1 RPS6 RRAS2 RTKN RTN4 S100A1 SATB1 SCD5 SCGN SCPEP1 SEC14L5 SELL SENP2 SERPINI1 SERTAD2 SH3BP4 SH3KBP1 SHTN1 SLC25A5 SLC44A3 SMARCC2 SON SOX10 SPATA2 SPOCK3 SSR2 STAG1 STIM2 STMN1 STON1 SUN2 SYNC SYNDIG1 TAF1B TAF9B TBC1D14 TBC1D16 TBX2 TMEM141 TMEM14A TMEM87B TMIE TMOD1 TMPO TNRC6C TPD52 TPI1 TPM1 TPPP3 TPST1 TRIM2 TRIM8 TRIP10 TTLL7 U2AF1 UBB UGT8 USH1C VIM VXN WDR1 WDR26 YLPM1 YTHDF2 ZCCHC4 ZDHHC20 ZIC1 ZMYM3 ZNF248 ZNF280B ZNF343 ZNF419 ZNF428 ZNF76

Column: 40478_2020_950_MOESM2_ESM.xlsx-Table_S3-Unnamed_12
Genes (296): ABCA2 ACOT13 ACSBG1 ACTN1 ACYP2 ADAMTS9 ADCK2 ADRA1A AGGF1 AIF1L AKAP8 AKR7A2 AKTIP ALDH1L2 ALDOC ANKMY2 ANOS1 ANP32E ANXA1 AP1AR AP3S2 APBB2 APPL2 ARHGAP6 ARHGEF12 ARHGEF2 ARLN ARRDC4 ASPA ATG4C ATPAF1 AZIN2 B4GALT7 BAMBI BBIP1 BCL7B BNIP3L BTN3A1 CALM2 CAPRIN1 CAPS CARM1 CARNS1 CCNI CCNT1 CDH23 CDK4 CEP97 CETN2 CFAP68 CHMP2A CHMP5 CHMP7 CIAO1 CLDN11 CLIP1 CLN8 CMTM5 CNDP1 COA7 COL4A1 COL9A2 CRISPLD2 CRY2 CSDE1 CSPG5 CST3 CTTNBP2 CUTA DAAM1 DAP3 DCP2 DDX1 DDX49 DEF8 DENND2A DENND2B DNAH17 DNAJB4 DNALI1 DRC1 DRC9 DYNC1LI2 DYRK1A EDIL3 EFNA1 EIF3K ELK3 EMP1 EMP3 EMX2 ENPP2 EPB41 EPHB6 EPS15 EXOSC2 EZH1 EZR FAM107A FAM131B FAT2 FLNB FSCN1 GADD45B GAS2 GDF11 GGA1 GNG7 GPR37 GRM3 GSE1 GSPT1 H1-4 HIGD1A IDH3G IER2 IL33R IRX2 ITGB4 KANK2 KATNAL1 KCNJ10 KIF13A KLF2 KLHL4 LARP4 LARP6 LARS1 LDLRAD4 LETMD1 LRP1 LRP2 LRRC23 LSM11 LTAP1 MACIR MAG MAL MAN1C1 MAOB MAP3K8 MAPK11 MBP MDFIC MDGA1 MED6 MFAP4 MGAT5 MMP14 MOB1B MOBP MRFAP1 MRRF MT3 MTURN MYH14 NACAD NCOA4 NDE1 NDUFA1 NDUFB3 NDUFB5 NDUFV3 NFE2L1 NFXL1 NINJ2 NKIRAS1 NLGN3 NOL10 NPAS2 NPIPA2 NR2F2 NSRP1 NUDCD2 OCRL OMG OPALIN OSBPL1A PADI2 PAFAH1B3 PAIP2B PALM3 PAPSS1 PCYT1B PDCL3 PELI1 PER3 PEX26 PFDN2 PGAM2 PHC3 PHF21A PHOSPHO2 PIEZO2 PLD1 PLEKHG5 PLEKHH1 PLLP PLP1 PLPPR1 POU6F1 PPP1R15A PRDX1 PRDX2 PRKAR1A PRKG1 PSD4 PSMD10 PTCD3 PXK QDPR RAB11FIP4 RAB18 RASSF2 RBM39 RBP7 RCN1 RFTN1 RFX4 RHOG RNF152 ROCK2 RPF1 RPS6 RRAS2 RTKN RTN4 S100A1 SATB1 SCD5 SCGN SCPEP1 SEC14L5 SELL SENP2 SERPINI1 SERTAD2 SH3BP4 SH3KBP1 SHTN1 SLC25A5 SLC44A3 SMARCC2 SON SOX10 SPATA2 SPOCK3 SSR2 STAG1 STIM2 STMN1 STON1 SUN2 SYNC SYNDIG1 TAF1B TAF9B TBC1D14 TBC1D16 TBX2 TMEM141 TMEM14A TMEM87B TMIE TMOD1 TMPO TNRC6C TPD52 TPI1 TPM1 TPPP3 TPST1 TRIM2 TRIM8 TRIP10 TTLL7 U2AF1 UBB UGT8 USH1C VIM VXN WDR1 WDR26 YLPM1 YTHDF2 ZCCHC4 ZDHHC20 ZIC1 ZMYM3 ZNF248 ZNF280B ZNF343 ZNF419 ZNF428 ZNF76

Column: 40478_2020_950_MOESM2_ESM.xlsx-Table_S4-Unnamed_1
Genes (35): ACTN1 ADAMTS9 AEBP1 ANXA2 BAG3 BCL6 CD163 COL4A1 COL4A2 CUTA DAO EMP1 FOSL2 GPNMB IGFBP4 IQGAP2 ITGA11 LDLRAD4 MAP3K14 MAT2A NFIL3 NFKBIA PI15 PLEKHH3 POU6F1 RFTN1 SELL SERPINA5 SNCG SNED1 STON1 TUBB6 UQCRC1 VIM WWTR1

Column: 40478_2020_950_MOESM2_ESM.xlsx-Table_S4-Unnamed_2
Genes (34): ACTN1 ADAMTS9 AEBP1 ANXA2 BAG3 BCL6 CD163 COL4A1 COL4A2 DAO EMP1 FOSL2 GPNMB IGFBP4 IQGAP2 ITGA11 LDLRAD4 MAP3K14 MAT2A NFIL3 NFKBIA PI15 PLEKHH3 POU6F1 RFTN1 SELL SERPINA5 SNCG SNED1 STON1 TUBB6 UQCRC1 VIM WWTR1

Column: 40478_2020_950_MOESM2_ESM.xlsx-Table_S6-Unnamed_1
Genes (746): ABCA1 ABCA2 ABCA5 ABCA8 ABCG2 ACER3 ACSBG1 ACTN1 ACYP2 ADAMTS9 ADCK2 ADRA1A AFMID AGGF1 AGPS AGTPBP1 AIF1L AK5 AKAP8 AKIP1 AKIRIN2 AKR7A2 AKTIP ALAD ALDH1L2 ALDH2 AMOTL2 ANAPC5 ANGEL1 ANKIB1 ANKMY2 ANLN ANO6 ANOS1 ANP32A ANP32E ANXA1 ANXA2 AOPEP AP3S2 APBB2 APLP1 APOL2 APP APPL2 ARAP2 ARHGAP22 ARHGAP23 ARHGAP6 ARHGEF10L ARHGEF11 ARHGEF12 ARHGEF2 ARHGEF37 ARLN ARPP19 ARRDC4 ASPA ASPH ATG14 ATG3 ATG4C ATN1 ATP1A2 ATP1B1 ATP1B2 ATP6V1E1 ATP8A1 ATPAF1 ATRNL1 AZIN2 B4GALNT4 B4GALT7 BAG3 BAIAP2 BAMBI BASP1 BBIP1 BCAS1 BCL6 BCL7B BICD1 BMPR1B BNIP3L BOC BPNT1 BRD4 BRSK2 BTN3A1 C18orf32 C1R C1S C1orf21 C9orf78 CACNA1A CALM2 CALML4 CAMK2B CAPN3 CAPN5 CAPRIN1 CAPS CARM1 CARNS1 CBR1 CBX7 CCDC25 CCDC80 CCNE2 CCNI CCNT1 CCP110 CD163 CD44 CD46 CDC42EP4 CDH23 CDK19 CDK4 CDK5R1 CDK6 CDON CEBPB CECR2 CELF1 CELF5 CEP57L1 CEP97 CFAP53 CHCHD5 CHD3 CHI3L1 CHMP1B CHMP2A CHMP5 CHMP7 CHPF CHPT1 CIAO1 CIAO2B CILK1 CKAP4 CLASP1 CLCN4 CLDN11 CLDND1 CLIP1 CLN8 CLU CMPK1 CMTM4 CMTM5 CNDP1 CNN3 CNPY1 CNTN1 CNTN2 COA7 COL16A1 COL4A1 COL6A1 COL9A2 COX4I1 CRISPLD2 CRY2 CRYBG3 CSDE1 CSNK1G2 CSPG5 CSRP1 CTNNA3 CTTNBP2 CX3CL1 CYRIB DAAM1 DAB2IP DAP3 DAPK1 DCAF5 DCP2 DDX1 DDX49 DEF8 DENND2A DENND2B DEPTOR DKK3 DLG2 DNAH17 DNAJB11 DNALI1 DOCK5 DOP1B DPF3 DRC1 DRC9 DSE DST DTNA DUSP7 DYNC1LI2 DYRK1A DZIP1 ECHDC2 EDF1 EDIL3 EFNA1 EIF4ENIF1 EIF4G3 ELAPOR2 ELK3 ELN EMP1 EMP3 EMX2 ENPP2 ENTREP1 EPB41 EPB41L2 EPS15 EPS15L1 ERBB3 ERMN EXOG EXOSC2 EZH1 EZR F3 FAAH FAM107A FAM107B FAM110B FAM131B FAM181A FAM20C FARP1 FASN FAT2 FBXL16 FGF2 FLNA FMNL2 FOLH1 FRMD4B FRY FRYL FSAF1 FSCN1 FSTL1 FTH1 FTO FUT8 FUZ FXYD1 GAB1 GABRG1 GADD45A GADD45B GALK2 GALNS GALNT18 GALNT9 GAP43 GAS2 GCA GCLC GDE1 GDF11 GDI1 GGA1 GIPC1 GJB1 GLRX GMFB GNG12 GNG7 GPR37 GPRC5C GPSM2 GRID1 GRIK5 GRIN2C GRINA GRM3 GSE1 GSN GSPT1 H1-4 HAPLN2 HHATL HHIP HIGD1A HMGA1 HSD17B4 HSF1 HSPB1 HSPB8 HTRA1 IDH3G IER2 IER5L IFITM3 IFT80 IFT81 IL33R IP6K2 IRAG1 IRF1 IRS2 IRX2 ITCH ITGA7 ITGB4 ITSN1 IWS1 JAM3 JPH3 JUNB KANK2 KATNAL1 KCNC4 KCNJ10 KDM4B KIF13A KIF5C KLF2 KLHDC1 KLHL24 KLHL4 KLHL5 KRABD3 LACC1 LAMA5 LANCL2 LARP6 LDLRAD4 LETMD1 LIMCH1 LMO4 LPAR1 LPCAT3 LRP1 LRP2 LRRC23 LRRC8A LRRC8D LSM11 LTAP1 MACIR MAFF MAG MAGEH1 MAL MAN1C1 MAOB MAP2K1 MAP3K14 MAP3K8 MAP4K4 MAP6D1 MAPK11 MAPK4 MAT2A MBNL2 MBP MCC MCM7 MDFIC MDGA1 MED13L MED6 MEGF8 METAP2 MFAP4 MGAT4A MGAT5 MGST1 MITF MMP14 MMP24 MOB1B MOBP MOSPD2 MPZL2 MRFAP1 MRPL14 MRPS14 MSH3 MT3 MTMR7 MTRR MTURN MVB12B MXD4 MYH14 MYL6 NACAD NAMPT NASP NCAM2 NCKAP5 NCOA4 NDRG1 NDUFA1 NDUFB3 NDUFB5 NDUFS5 NDUFV3 NEIL1 NEK6 NEK7 NFE2L1 NHLRC2 NIBAN2 NINJ2 NIPA1 NIPAL3 NISCH NKIRAS1 NKX6-2 NLGN2 NLGN3 NOL10 NOMO3 NOVA2 NPAS2 NPDC1 NR2F1 NSMF NSRP1 NTRK3 NUCLEOLIN NUDCD2 NUMB OLIG2 OMG OPALIN OSBPL1A OSMR P2RY13 PAAF1 PACC1 PADI2 PAFAH1B2 PAFAH1B3 PAGR1 PAIP2B PALLD PALM2AKAP2 PALM3 PAPSS1 PAQR6 PARN PARP1 PCDH9 PCDHGA12 PCDHGA9 PCMT1 PCSK6 PCYT1B PDCL3 PDE1C PDGFRA PDZD8 PELI1 PER3 PEX26 PFDN2 PFDN5 PGAM2 PHAF1 PHC1 PHC3 PHF21A PICALM PIEZO2 PIK3R1 PIP4K2A PIP5K1C PIRT PITPNC1 PITPNM1 PLCD1 PLD1 PLEC PLEKHA5 PLEKHG3 PLEKHG5 PLEKHH1 PLEKHM2 PLLP PLP1 PLSCR4 PLTP PLXNA2 PLXNB2 PLXNC1 PNMA2 POLD2 POMGNT2 POU6F1 PPA1 PPIA PPIL6 PPP1R14A PPP1R15A PPP2R3A PRDX1 PRDX2 PREX2 PRKAR1A PRKCB PRKCSH PRKG1 PRRC2B PRUNE2 PRXL2B PSD3 PSEN1 PSMD10 PSRC1 PTBP1 PTCD3 PTCH1 PTMA PTP4A2 PTPN11 PURG PXK QDPR QTMAN RAB11FIP4 RAB13 RAB18 RAB40B RABEP1 RABGAP1 RAP1GDS1 RASGRP3 RASSF2 RBBP5 RBM14 RBM39 RBP7 RCN1 RDX RFTN1 RFX3 RFX4 RHOC RHOG RNASE1 RNF130 RNF152 RNF19A ROCK2 RPL19 RPL37 RPL37A RPL38 RPL4 RPL5 RPS6 RRAS2 RTKN RTN4 S100A1 S100A6 SAFB2 SAMD8 SAP18 SATB1 SCARA3 SCD SCD5 SCPEP1 SCRT2 SDC2 SEC14L5 SELL SEMA6B SERINC1 SERPINA3 SERPINE2 SERPINI1 SERTAD2 SETD1B SF3A2 SFXN5 SH3BP2 SH3BP4 SH3GL3 SH3KBP1 SH3TC2 SHTN1 SIK3 SLAIN1 SLC12A2 SLC12A4 SLC24A2 SLC25A5 SLC3A2 SLC45A3 SLIRP SLITRK1 SLITRK5 SLTM SMARCC2 SMIM14 SNCA SNCG SNED1 SNX22 SON SORBS1 SOX10 SOX8 SOX9 SPATA2 SPECC1 SPECC1L SPHK1 SPOCK3 SPTB SRGAP3 SRP9 SRSF2 SSR2 ST18 ST3GAL5 STAG1 STEAP3 STMN1 STON1 STRN SUN1 SUN2 SUSD6 SVIP SYNC SYNDIG1 SYNJ2 TAF1B TAF9B TARS3 TBC1D14 TBC1D16 TBC1D2B TBX2 TCF12 TCFL5 TECR TENM1 TEX2 TGIF1 TIMM8B TIMP1 TJP1 TK2 TLCD5 TMC7 TMEFF1 TMEM108 TMEM141 TMEM158 TMEM54 TMEM63A TMIE TMOD1 TMPO TNKS TNR TNRC18 TNRC6C TPD52 TPI1 TPM1 TPPP TPPP3 TPST1 TRAF4 TRIL TRIM2 TRIM24 TRIM62 TRIM8 TRIP10 TRMT112 TSC22D1 TSEN15 TSHZ1 TSPYL2 TSR2 TTLL12 TTLL7 TULP4 UBA52 UBB UBE2E2 UBE2I UBQLN1 UCHL3 UGT8 UHMK1 UNCX UQCRC1 URI1 USH1C USP54 VAMP1 VIM VLDLR VPS13C WDR1 WDR26 WNK1 WWC1 YAP1 YLPM1 YPEL2 ZBTB10 ZBTB16 ZBTB20 ZC3H13 ZCCHC14 ZCCHC4 ZCRB1 ZDHHC20 ZEB2 ZFYVE28 ZIC1 ZIC4 ZKSCAN1 ZMYM3 ZNF248 ZNF273 ZNF28 ZNF365 ZNF419 ZNF423 ZNF443 ZNF488 ZNF570 ZNF746 ZNF76 ZYX

Column: 40478_2020_950_MOESM2_ESM.xlsx-Table_S6-Unnamed_2
Genes (740): ABCA1 ABCA2 ABCA5 ABCA8 ABCG2 ACER3 ACSBG1 ACTN1 ACYP2 ADAMTS9 ADCK2 ADRA1A AFMID AGGF1 AGPS AGTPBP1 AIF1L AK5 AKAP8 AKIP1 AKIRIN2 AKR7A2 AKTIP ALAD ALDH1L2 ALDH2 AMOTL2 ANAPC5 ANGEL1 ANKIB1 ANKMY2 ANLN ANO6 ANOS1 ANP32A ANP32E ANXA1 ANXA2 AOPEP AP3S2 APBB2 APLP1 APOL2 APP APPL2 ARAP2 ARHGAP22 ARHGAP23 ARHGAP6 ARHGEF10L ARHGEF11 ARHGEF12 ARHGEF2 ARHGEF37 ARLN ARPP19 ARRDC4 ASPA ASPH ATG14 ATG3 ATG4C ATN1 ATP1A2 ATP1B1 ATP1B2 ATP6V1E1 ATP8A1 ATPAF1 ATRNL1 AZIN2 B4GALNT4 B4GALT7 BAG3 BAIAP2 BAMBI BASP1 BBIP1 BCAS1 BCL6 BCL7B BICD1 BMPR1B BNIP3L BOC BPNT1 BRD4 BRSK2 BTN3A1 C18orf32 C1R C1S C1orf21 C9orf78 CACNA1A CALM2 CALML4 CAMK2B CAPN3 CAPN5 CAPRIN1 CAPS CARM1 CARNS1 CBR1 CBX7 CCDC25 CCDC80 CCNE2 CCNI CCNT1 CCP110 CD163 CD44 CD46 CDC42EP4 CDH23 CDK19 CDK4 CDK5R1 CDK6 CDON CEBPB CECR2 CELF1 CELF5 CEP57L1 CEP97 CFAP53 CHCHD5 CHD3 CHI3L1 CHMP1B CHMP2A CHMP5 CHMP7 CHPF CHPT1 CIAO1 CIAO2B CILK1 CKAP4 CLASP1 CLCN4 CLDN11 CLDND1 CLIP1 CLN8 CLU CMPK1 CMTM4 CMTM5 CNDP1 CNN3 CNPY1 CNTN1 CNTN2 COA7 COL16A1 COL4A1 COL6A1 COL9A2 COX4I1 CRISPLD2 CRY2 CRYBG3 CSDE1 CSNK1G2 CSPG5 CSRP1 CTNNA3 CTTNBP2 CX3CL1 CYRIB DAAM1 DAB2IP DAP3 DAPK1 DCAF5 DCP2 DDX1 DDX49 DEF8 DENND2A DENND2B DEPTOR DKK3 DLG2 DNAH17 DNAJB11 DNALI1 DOCK5 DOP1B DPF3 DRC1 DRC9 DSE DST DTNA DUSP7 DYNC1LI2 DYRK1A DZIP1 ECHDC2 EDF1 EDIL3 EFNA1 EIF4ENIF1 EIF4G3 ELAPOR2 ELK3 ELN EMP1 EMP3 EMX2 ENPP2 ENTREP1 EPB41 EPB41L2 EPS15 EPS15L1 ERBB3 ERMN EXOG EXOSC2 EZH1 EZR F3 FAAH FAM107A FAM107B FAM110B FAM131B FAM181A FARP1 FASN FAT2 FBXL16 FGF2 FLNA FMNL2 FOLH1 FRMD4B FRY FRYL FSAF1 FSCN1 FSTL1 FTH1 FTO FUT8 FUZ FXYD1 GAB1 GABRG1 GADD45A GADD45B GALK2 GALNS GALNT18 GALNT9 GAP43 GAS2 GCA GCLC GDE1 GDF11 GDI1 GGA1 GIPC1 GJB1 GLRX GMFB GNG12 GNG7 GPR37 GPRC5C GPSM2 GRID1 GRIK5 GRIN2C GRINA GRM3 GSE1 GSN GSPT1 H1-4 HAPLN2 HHATL HHIP HIGD1A HMGA1 HSD17B4 HSPB1 HSPB8 HTRA1 IDH3G IER2 IER5L IFITM3 IFT80 IFT81 IL33R IP6K2 IRAG1 IRF1 IRS2 IRX2 ITCH ITGA7 ITGB4 ITSN1 IWS1 JAM3 JPH3 JUNB KANK2 KATNAL1 KCNC4 KCNJ10 KDM4B KIF13A KIF5C KLF2 KLHDC1 KLHL24 KLHL4 KLHL5 KRABD3 LACC1 LAMA5 LANCL2 LARP6 LDLRAD4 LETMD1 LIMCH1 LMO4 LPAR1 LPCAT3 LRP1 LRP2 LRRC23 LRRC8A LRRC8D LSM11 LTAP1 MACIR MAFF MAG MAGEH1 MAL MAN1C1 MAOB MAP2K1 MAP3K14 MAP3K8 MAP4K4 MAP6D1 MAPK11 MAPK4 MAT2A MBNL2 MBP MCC MCM7 MDFIC MDGA1 MED13L MED6 MEGF8 METAP2 MFAP4 MGAT4A MGAT5 MGST1 MITF MMP14 MMP24 MOB1B MOBP MOSPD2 MPZL2 MRFAP1 MRPL14 MRPS14 MSH3 MT3 MTMR7 MTRR MTURN MVB12B MXD4 MYH14 MYL6 NACAD NAMPT NASP NCAM2 NCKAP5 NCOA4 NDRG1 NDUFA1 NDUFB3 NDUFB5 NDUFS5 NDUFV3 NEIL1 NEK6 NEK7 NFE2L1 NHLRC2 NIBAN2 NINJ2 NIPA1 NIPAL3 NISCH NKIRAS1 NKX6-2 NLGN2 NLGN3 NOL10 NOMO3 NOVA2 NPAS2 NPDC1 NR2F1 NSMF NSRP1 NTRK3 NUCLEOLIN NUDCD2 NUMB OLIG2 OMG OPALIN OSBPL1A OSMR P2RY13 PAAF1 PACC1 PADI2 PAFAH1B2 PAFAH1B3 PAGR1 PAIP2B PALLD PALM3 PAPSS1 PAQR6 PARN PARP1 PCDH9 PCDHGA12 PCDHGA9 PCMT1 PCSK6 PCYT1B PDCL3 PDE1C PDGFRA PDZD8 PELI1 PER3 PEX26 PFDN2 PFDN5 PGAM2 PHAF1 PHC1 PHC3 PHF21A PICALM PIEZO2 PIK3R1 PIP4K2A PIP5K1C PIRT PITPNC1 PITPNM1 PLCD1 PLD1 PLEC PLEKHA5 PLEKHG3 PLEKHG5 PLEKHH1 PLEKHM2 PLLP PLP1 PLSCR4 PLTP PLXNA2 PLXNB2 PLXNC1 PNMA2 POLD2 POMGNT2 POU6F1 PPA1 PPIA PPIL6 PPP1R14A PPP1R15A PPP2R3A PRDX1 PRDX2 PREX2 PRKAR1A PRKCB PRKCSH PRKG1 PRUNE2 PSD3 PSEN1 PSMD10 PSRC1 PTBP1 PTCD3 PTCH1 PTMA PTP4A2 PTPN11 PURG PXK QDPR QTMAN RAB11FIP4 RAB13 RAB18 RAB40B RABEP1 RABGAP1 RAP1GDS1 RASGRP3 RASSF2 RBBP5 RBM14 RBM39 RBP7 RCN1 RDX RFTN1 RFX3 RFX4 RHOC RHOG RNASE1 RNF130 RNF152 RNF19A ROCK2 RPL19 RPL37 RPL37A RPL38 RPL4 RPL5 RPS6 RRAS2 RTKN RTN4 S100A1 S100A6 SAFB2 SAMD8 SAP18 SATB1 SCARA3 SCD SCD5 SCPEP1 SCRT2 SDC2 SEC14L5 SELL SEMA6B SERINC1 SERPINA3 SERPINE2 SERPINI1 SERTAD2 SETD1B SF3A2 SFXN5 SH3BP2 SH3BP4 SH3GL3 SH3KBP1 SH3TC2 SHTN1 SIK3 SLAIN1 SLC12A2 SLC12A4 SLC24A2 SLC25A5 SLC3A2 SLC45A3 SLIRP SLITRK1 SLITRK5 SLTM SMARCC2 SMIM14 SNCA SNCG SNED1 SNX22 SON SORBS1 SOX10 SOX8 SOX9 SPATA2 SPECC1 SPECC1L SPHK1 SPOCK3 SPTB SRGAP3 SRP9 SRSF2 SSR2 ST18 ST3GAL5 STAG1 STEAP3 STMN1 STON1 STRN SUN1 SUN2 SUSD6 SVIP SYNC SYNDIG1 SYNJ2 TAF1B TAF9B TARS3 TBC1D14 TBC1D16 TBC1D2B TBX2 TCF12 TCFL5 TECR TENM1 TEX2 TGIF1 TIMM8B TIMP1 TJP1 TK2 TLCD5 TMC7 TMEFF1 TMEM108 TMEM141 TMEM158 TMEM54 TMEM63A TMIE TMOD1 TMPO TNKS TNR TNRC18 TNRC6C TPD52 TPI1 TPM1 TPPP TPPP3 TPST1 TRAF4 TRIL TRIM2 TRIM24 TRIM62 TRIM8 TRIP10 TRMT112 TSC22D1 TSEN15 TSHZ1 TSPYL2 TSR2 TTLL12 TTLL7 TULP4 UBA52 UBB UBE2E2 UBE2I UBQLN1 UCHL3 UGT8 UHMK1 UNCX UQCRC1 URI1 USH1C USP54 VAMP1 VIM VLDLR VPS13C WDR1 WDR26 WNK1 WWC1 YAP1 YLPM1 YPEL2 ZBTB10 ZBTB16 ZBTB20 ZC3H13 ZCCHC14 ZCCHC4 ZCRB1 ZDHHC20 ZEB2 ZFYVE28 ZIC1 ZIC4 ZKSCAN1 ZMYM3 ZNF248 ZNF273 ZNF28 ZNF365 ZNF419 ZNF423 ZNF443 ZNF488 ZNF570 ZNF746 ZNF76
